Paper: PMC5943512
Gene lists read by software from the paper's tables and supplementary files (Rummagene). Names were converted to human gene symbols, whatever the organism studied; row order is not kept.

Column: fphys-09-00480.nxml--Primer
Caption: Table **1**  Primer for the mRNA expression studiesnNOSiNOSeNOSNOX1NOX2NOX418S rRNAPDE5ARPL32
Genes (7): NOS1, NOX1, CYBB, RPL32, PDE5A, NOX4, NOS3
